Source: Rummagene, which extracts columns of genes from supplementary tables. Genes are given as human symbols even where the study used another organism, and not in the table's order.

Genes (34): BTRC LEPR C9 RBBP8 APOA1 C7 CYP2E1 DISC1 C8B NFKBIA PON1 CUL1 KLF11 TNIK LRP8 SYVN1 KEAP1 LEP ZNF24 PPARG MDM2 BAG6 LRP2 RAD21 MMP25 H2AX GRB2 NFKB1 UBC XRCC6 NR4A1 FOS VLDLR NR3C1
Column: etm-07-03-0609.nxml--Interactors
Caption: The interaction objects of CLU and their likelihood of interaction scores are listed in **Table I**  Genes interacting with CLUTGFR2KU70TGFR1PON1PRIOVLDLRC7LRP8MMP25A4C8BLEPRCLUA1C9LEPCOMD1LRP2DISC1TNIKAPOA1GRB2H2AXNR4A1FOSMDM2GCRPPARGZNF24B2CL1MK09RL23BAT3CYP2E1RBBP8KLF11KEAP1T22D4SYVN1UBCNFKB1IKBACUL1FBW1ARAD21

Paper: PMC3919922
